Paper: PMC8160133
Gene lists read by software from the paper's tables and supplementary files (Rummagene). Names were converted to human gene symbols, whatever the organism studied; row order is not kept.

Column: 41467_2021_23384_MOESM7_ESM.xlsx-2b-Unnamed_1
Genes (99): AGAP6 ANKHD1 AQP3 ARHGEF2 ARL13A ARL15 ATAD2B AURKA BIRC5 C4orf33 CAB39L CACNA1E CCDC40 CCT5 CENPA CLK4 DDIAS DDN DDX20 DIS3 DYNLT1 ECT2 ELK3 EXOSC9 EXPH5 FBXL17 FOXM1 FOXO4 FYTTD1 GADD45A GALK1 GJB3 GNB3 GNL1 GPHN GPR27 GREB1 GRIA1 GTF2IRD2B HTRA2 HYDIN IFT122 INSIG1 KIF4A KPNA2 KRT27 LRRN4 MRPS18C MTBP MUC15 MYBL2 NEK2 NELFA NPNT NR2E1 NSL1 NUF2 OR8S1 ORC4 P2RY12 PFN2 PHYHIPL PLCZ1 PLG PLK1 PNPLA7 PPIC PRM2 PSMD10 PSMD11 RALA RASSF5 RLF RMND5B RNF40 RPF2 RUFY1 RUMY2 RUMY4 SACK1D SCAMP2 SLC38A1 SPCS3 SPINK8 SPRR1A SPSB4 SYT3 TIAM1 TMEM11 TMEM8B TPX2 TRIP13 UBE2C UBQLN4 ZBTB46 ZNF138 ZNF146 ZNF214 ZNF33B

Column: 41467_2021_23384_MOESM7_ESM.xlsx-2c-Unnamed_1
Genes (102): ACTL6A ALG3 ANLN ASPM AUNIP AURKA AURKB BIRC5 BRIX1 BUB1 C8orf76 CCNA2 CCNB2 CCNF CCT5 CDC20 CDC25C CDC6 CDCA3 CDCA5 CDCA8 CDK1 CDKN3 CENPA CENPF CENPI CENPL CENPW CEP55 CKAP2L CKS1B CSE1L DCAF13 DDIAS DEPDC1 DLGAP5 DSCC1 ECT2 EGFL6 ERCC6L ESPL1 EXO1 FOXM1 GINS1 GMPS GTSE1 HJURP HMMR HROB IQGAP3 JPT1 KIF14 KIF18B KIF20A KIF23 KIF2C KIF4A KIF4B KIFC1 KPNA2 LRRC59 MCM10 MELK MTBP MTFR2 MYBL2 NCAPH NEK2 NSUN2 NUF2 NUP155 PIMREG PLAC1 PLK1 PRC1 PSMD11 PSMD12 PUS7 RAB5IF RACGAP1 RAD51AP1 RAD54B RAE1 RFC4 RNASEH1 RUMY1 RUMY2 RUMY4 SACK1D SGO1 SKA1 SQLE SRPK1 TK1 TOP2A TPX2 TRIP13 TROAP TTK TUBA1C UBE2C UBE2T
